Paper: PMC10328367
Gene lists read by software from the paper's tables and supplementary files (Rummagene). Names were converted to human gene symbols, whatever the organism studied; row order is not kept.

Column: pone.0286559.s001.pdf-0-Group_1_Subjects; pone.0286559.s001.pdf-3-Group_1_Subjects-_Threshold_Sensitivity_per_Location
Caption: Medical results from study.(PDF)  Click here for additional data file
Genes (12): BBS9, C12orf57, C2, C3, C4A, C5, C6, C7, C9, PLAC8, SUPT20H, TBL1XR1

Column: pone.0286559.s001.pdf-1-Unnamed_0; pone.0286559.s001.pdf-4-Group_2_Subjects-_Threshold_Sensitivity_per_Location
Caption: Medical results from study.(PDF)  Click here for additional data file
Genes (14): PSMD1, RPS13, RPS15, RPS16, RPS17, RPS18, RPS19, RPS20, RPS21, RPS23, RPS24, RPS25, RPS26, RPS5

Column: pone.0286559.s001.pdf-2-Group_3_Subjects; pone.0286559.s001.pdf-5-Group_3_Subjects-_Threshold_Sensitivity_per_Location
Caption: Medical results from study.(PDF)  Click here for additional data file
Genes (14): ARMC9, BRAF, KRAS, LZTR1, MAPK1, MRAS, NRAS, PTPN11, RAF1, RIT1, RRAS2, SOS1, SOS2, SPRED2
